Paper: PMC5021672
Source: Rummagene, which extracts columns of genes from supplementary tables. Genes are given as human symbols even where the study used another organism, and not in the table's order.

Column: mmc3.xlsx-miR-10_targets-Mouse_miR-10abc_10a-5p
Genes (218): CSRNP3, ARSJ, CAMK2G, CNOT6, TMEM170B, NPAS3, DOCK11, DLGAP2, BCL2L11, PDE4A, LHFPL4, FLT1, CALCR, FIGN, BBX, HCN1, CRK, TFAP2C, HOXD10, NR2C2, GABBR2, CHL1, ZNF608, BRWD1, PRTG, KCTD16, UBXN7, CSMD1, EPHA8, ALX3, NR4A3, NR5A2, DORIP1, DAZAP1, LCOR, CTDSPL, CADM2, USP45, ZNF367, GPCPD1, KLF11, TMEM260, RAP2A, CELF2, PPARGC1B, SNX4, RHPN2, KL, BICD2, LUZP1, RNF180, SPTY2D1, BTRC, ZDHHC21, MCMBP, PISD, USP12, SHANK3, ZNF282, MED1, SLC23A3, TMEM132B, GATA6, WNK3, KLHL15, SCARB2, SRSF1, FNBP1L, SMURF1, FOSL2, TRA2B, CYTH1, SLC41A2, MAP3K7, HAS3, ANKFY1, MAPKBP1, MDGA2, LANCL1, SCN3A, ELAVL2, NFIX, STRN, ZMYND11, GABRB2, HOXA3, ELAVL3, PRRT3, PURG, TMEM183A, NUFIP2, TENT4B, FBF1, CEP85L, PPARA, LGALSL, BCL2L2, SMAP1, CEP350, ZNF449, USP46, NFAT5, GTF2H1, SHISA7, BCL6, KLC2, XRN1, NFASC, AP4E1, TRIM66, TMOD1, HOXB3, ST6GALNAC6, EPHA5, FXR2, WDR26, MAP3K2, ONECUT2, NAV1, ACTG1, MTF2, CLCN5, GRIN3A, MTF1, ARNT, BAZ1B, ARIH2, TBX5, HOXA1, SMAD2, INHBB, DUSP3, KLHL29, MYT1L, BACH2, TENM2, E2F3, PURB, SOBP, TRIM39, ERI3, TBKBP1, NUP50, INSYN2A, EPHA10, ADGRL1, CAMK2B, GPAT4, USB1, NCOR2, RTN4R, FAM76A, NONO, CELF6, ANKRD12, H3-3B, MIEF1, GATAD2A, LRRC8B, CNNM4, MTSS2, MTMR3, KCTD17, SIX4, FBXO30, CASK, E2F7, KIF13B, EBF2, CBX5, MLLT6, ARK2C, GOLGA3, SPAG9, MAPRE1, BRWD3, IGSF1, ITGB8, PATL1, ANK3, SUSD6, PEA15, ESRRG, TRIM2, NDFIP2, BDNF, SERF2, BCR, DVL3, BAZ2B, WAPL, RPRD1A, MYCBP, HOMEZ, MSR1, CREB1, HDAC4, IFFO2, INO80D, MBNL3, PALM2AKAP2, KCNA6, L3MBTL3, NCOA6, TNRC6B, RORA, NACC1, CTNNBIP1, JARID2, SDK1, SSX2IP, TIAM1, ARRDC3, GALNT1, SLC25A1, SDC1, RIMS2, TMEM121B

Column: mmc3.xlsx-GluCTC_targets-Mouse_CCCUGGU
Genes (184): EPHA7, PPIP5K1, AIRIM, DAB2IP, CEP41, PPP1R9B, REPIN1, CABP1, MGA, SLCO2B1, UBALD2, ZNF513, INO80, PGCKA1, OSR2, PCDH19, ANGEL1, ZMIZ1, EIF4EBP3, RDX, GIGYF1, TNPO1, GLI1, TSPAN14, ST7L, CEP85, SOCS1, PSD3, PPP6R1, CNIH2, ERC2, TMEM127, SS18, ACSL4, SMG1, NR2C2, RASL10B, CLIP3, ASXL1, ITGA5, DMBX1, BLTP2, WDR48, ADIPOR2, PDCD4, BAZ2B, PTGIS, PFN2, ZNF646, ARIH2, ZNF652, ZNF691, ATAT1, TNK2, MINK1, ENAH, KLHL18, LPIN2, PI4KB, TACC1, SRCAP, MIDEAS, PHOSPHO1, MGRN1, LRP3, CACNA1C, CELF2, VCP, API5, RTL9, PSMB2, RGMA, ATP1B4, APBA1, NFE2L1, ANKHD1-EIF4EBP3, SRF, DLG3, CDC42BPB, CWC25, ADCY1, ATOH8, GMFB, SLC23A2, RBM24, DCAF5, MEGF8, PLAGL2, EIF5A2, CREB5, ZNF236, PPP3R1, SLC16A3, CAMK2N2, ADAM11, LDB1, WDTC1, BMP1, DOCK3, SYVN1, OAZ2, PPP3CB, RNF41, NKIRAS2, LAMTOR1, AGAP3, ESRRA, MECP2, PHLPP1, RHOBTB1, IKZF4, APBB1, FGF11, PAK5, UBTF, KY, SP1, ADD2, ACVRL1, KMT5C, SIX6, KCNIP3, MARCKS, ITGB1, CDK5R2, PAPPA, EPHA8, CSNK1G1, PALLD, SCRT1, HDAC1, GRAMD1A, POU3F2, VEZT, NUDT2, SHANK1, FBXL20, SCRT2, SETD7, WNK4, DNAJB1, HOXC4, GLIPR2, LINGO4, ORC5, ZNF629, KAT6A, ZFYVE1, GPC4, NFIB, SOX21, MAP3K11, ACAN, PALM, XPO4, MLEC, MCRIP2, ZBTB4, PLK3, RCE1, NRF1, QSER1, FXR2, CALU, UBE2Z, TNNI1, DST, SRGAP2, SAMD10, SLITRK1, KCNN3, RAB43, EMSY, SPRED2, DLGAP3, MIER3, DESI1, MDGA1, SYT7, SRSF2, RTL5, CAPN15, SPTBN2, SLC19A2
